Paper: PMC11564793
Source: Rummagene, which extracts columns of genes from supplementary tables. Genes are given as human symbols even where the study used another organism, and not in the table's order.

Column: 41598_2024_Article_78663.nxml-Table_2-Immune_Cell
Genes (32): CCR7, CCR8, CD2, CD3E, CD68, CD79A, CD8B, CTLA4, GZMB, HLA-DPA1, HLA-DQB1, HLA-DRA, IL10, IL13, IL17A, IL21, IRF5, KIR2DL3, KIR2DL4, KIR2DS4, KIR3DL1, KIR3DL2, KIR3DL3, LAG3, MS4A4A, STAT1, STAT4, STAT5A, STAT5B, STAT6, STIM1, VSIG4
